Source: Rummagene, which extracts columns of genes from supplementary tables. Genes are given as human symbols even where the study used another organism, and not in the table's order.

Genes (1608): PLEKHF1 S100A1 LUC7L2 RAMP1 F2R ETS1 CCNE2 FLVCR1 ENDOD1 PWP1 PEX19 KAT6B CALCRL LGMN ABCC9 PFKM TRPA1 IFIH1 ANXA5 SMC2 PCID2 DNA2 SDF2 TSC22D2 DRG1 EIF4A1 FSCN1 IRF4 BRD8 ITGA4 PIM2 NMRAL1 KLHL6 CIAPIN1 BCL6 GOLGA3 NUP155 NFIC BFAR HK2 SLC35D3 IL2RG ACOT13 NDRG2 NKTR DRG2 TREML2 CCR1 RPL15 MAP3K7 JAK2 ADK TMEM41A BCL2L1 ACOT9 TIGD2 SAE1 MRPL50 NARS1 YPEL5 IFNGR1 NAB1 NSG2 LIN7C ANAPC5 IKZF3 PRKCH TM7SF2 ITGAV PRDX2 NR4A2 KCTD11 RPF2 PRSS2 DUSP7 MOSMO TMEM70 STARD4 KPNA3 GRN PEX11B ALCAM H1-0 PIK3R6 IRAK1BP1 SLC25A17 HADHB CSNK1E UBIAD1 TRMT6 BLTP3B CASTOR2 ST8SIA1 CDKN1B SMU1 PDGFB STC2 TAF1D SLC19A2 PIK3IP1 DCPS TIAL1 CFL1 LAMTOR2 RBM39 RAB3IP SIGMAR1 CXCR3 TOMM22 STX5 ME2 CDC73 RPIA IER2 TMBIM1 TPMT IGFBP2 PLA2G4A LUC7L LUM ENAH CDK2AP2 MTSS1 CSNK1D CREB3L2 SOCS5 CD37 VMP1 PICALM FUS TIMM10 PSAP CUL4B ZFAND6 ZCCHC10 MARCKS DBNDD2 MRPL19 SEC16B NUBP1 RPF1 GSPT1 PFKP S100A6 UBASH3B UQCRC1 ASF1B HAT1 RGS1 CKAP5 PROCR FXN PRMT1 CDK5RAP1 KAT7 S100A13 KPNB1 CEP350 MBNL3 RNF5 CLK1 APPL2 PLAC8 GPM6B SRSF3 GSTK1 TBX21 PPP4C FIG4 PIK3CG EVI5 PTPN22 PA2G4 POLR3A PARL SERPINB5 GHITM TARS1 FOXP1 ASPM AVPI1 NUDT16L1 HACL1 SELENOP HSPA1B GMCL1 LZTFL1 PDGFA SNX9 UTP20 CTSL SMPDL3A IDH3A PCSK1 RHOQ CD80 PTPN11 ELOVL7 GGA2 JUND AGFG2 DAPL1 CALM2 WDR45 MGST2 DLEU7 CCDC82 ARPC4 SENP2 GALK1 ZWINT MAP3K3 QDPR UBE2D3 MYBBP1A ARSB UBXN8 GNB5 SCO1 MCM2 POLR2F ATP6V0B NFKBID EXOSC7 PFDN5 KLRC1 RNF149 UNG FUT8 SDCBP2 NCDN LONP2 NVL YWHAZ GBP2 SLC12A6 CEP95 NAP1L1 ANXA3 RAD1 TSC22D3 SAMHD1 TRIB2 SRRM1 ERCC8 STOM DLD HEATR3 PCGF6 SPCS2 EFHD2 LTB TGDS SUZ12 SDC4 GZMA PPM1A ATG5 HECA UTP18 DDX21 ARAP2 RASA1 SUPT20H VILL TBC1D15 PIK3R1 LGALS9 PRMT7 RFC5 NET1 NSMF GIMAP6 TMEM60 RMDN3 ITIH5 IFNG RPS3 ELOC PARP1 MARCKSL1 CAMK2N1 PLEC NCOA1 TCF7 KCNK5 TIMM50 CEMIP2 CCNG2 CDC6 SPATA13 UCK2 SCAF8 COBLL1 MAGED1 SMARCA5 PNRC1 ERCC6L SPSB1 EPRS1 RRP15 ATRX NUP58 PMEPA1 RIPK2 EXOC2 NIFK TGFBR2 DCLK1 S100A10 CRTAM RUVBL1 EIF2AK2 CSDE1 HMOX2 UBE2M EIF5 HIBADH ETS2 RANBP1 SLC25A32 GATA3 RBBP4 LAPTM4B ZNF445 CNOT4 RGS10 GEMIN4 PDCD11 NABP1 CTSB SNRNP200 LY6K ABCF1 SULF2 BCL3 RAD51AP1 PMP22 NOL7 TDRD7 RAPSN SEPHS2 ACADSB AASDHPPT NISCH CKB FTSJ3 LRIG1 S100A4 IL1R2 CD53 SPRED1 RAC2 VCP ITM2A CCNI AFG2B METRNL CD47 HCFC1 GSDMD ASB8 TTC27 TSPAN13 LRATD1 SPG21 PIM1 KRTCAP2 HSD17B12 EFTUD2 S1PR3 PFN2 IFT80 TSPAN2 HIPK2 EIF3M PRMT2 SLC48A1 KATNA1 EIF4EBP1 NUP85 CEBPB BTLA EPAS1 LMNA EIF4E METTL21A TMED2 PDLIM4 MPZL3 TRA2A VGLL4 STARD10 TCEAL9 BCL10 OLR1 TLK2 MAPRE1 CKAP4 ZSCAN21 RRAS2 MPP1 MSMO1 SNRNP25 TMEM71 GPHN BCKDHB VPS53 AP5M1 MAP1LC3A CAST XIAP SHQ1 SERINC3 DYNLL1 SAMD9L DNAJC15 SMYD5 MCM6 GRP POLA1 MICAL1 GBP3 MAP1LC3B GAP43 TPGS1 EGR3 SKP2 ACAA2 AP2A2 EMC4 RAD50 CYSLTR1 RPRD2 PRELID1 IL2RA ATP5F1A SPATA6 GPAT4 SRSF7 IL2RB SLC25A30 BPGM AATF NDUFAF4 CCNL2 FASTKD3 PDSS1 TNFSF10 MRPL3 ALDOA IZUMO1R SRSF5 XPO5 BID DDX18 KDELR2 PLA1A PPIG CAPG UPP1 HNRNPUL2 NCAPH2 GALK2 NOC4L NFKBIZ HSPA4 TLE3 IRF8 OASL PSMD7 SHMT2 PLK2 PPP1R2 SLC35A5 CDC25A SPRR2A STAT1 ADSL CHCHD6 GOLT1B AKT1 POLR1B IRF3 CDK12 CCDC59 SH3BGRL GALNT7 TWF2 RNF213 PANK2 HEMGN EXO1 TRAT1 XDH SEH1L TNFRSF9 EVA1B FBXW4 COMMD8 PPP1R3B USP22 DDR1 IFITM3 SNAP23 EIF3B CCN1 VASP CBLB RAD51B SLC37A2 TXK GAPDH GLCCI1 PTGER4 GSTM5 MMP7 IDI2 EBI3 NIBAN1 PRR15 SET TFRC NOLC1 TPM1 VAT1 RC3H1 MYL4 NOTCH2 SEC62 GPRIN3 NDRG4 ZFP36 NFATC3 IL1R1 CLK4 HNRNPU PACC1 HMGN1 ABLIM1 PAK1 BMF IL5 CXCL13 CYFIP2 NEDD4 NEK6 IKZF2 DCTD UBE2V2 URB1 UTP15 SNRPB SLC13A3 CLEC2D TANC1 HNRNPAB TFDP1 FUNDC2 SNAPIN TOMM40 PTGS2 KLHL24 CNP PPP1R14C ATF3 RAN ATL2 HINT2 RBL2 ID1 NEFH SLC17A6 UROD CLNS1A UBXN2A DPP4 DNAJC2 PTP4A3 KTI12 DKC1 NASP CD8B RIPK3 DHFR RFK SRSF1 PTGR1 SETD6 MGLL ST3GAL4 NGLY1 ZC3H15 CD24 ZNF496 NSDHL TUBB2B TSPYL1 DBI NHP2 FBXO28 POLR1A CDR2 WDR3 SRM PTGER2 PMM1 SEMA4A TMEM167B WDR77 GOLGA2 RCN1 SFXN3 PSMD2 RFFL DAPP1 YWHAQ NT5C2 GPT2 SMOX CRIP2 WDR4 ACLY UBE2B BEND3 PRKAR2A DDX56 BACH2 RHOG TNFSF11 SESN2 VWA5A MATR3 CGRRF1 NRP1 CENPA RSL24D1 FARSB ETF1 PSRC1 LGR4 SACS RUNX2 EMP3 NDUFAB1 TMEM9 PPIL1 TWSG1 RAB19 STAG2 NUDT1 TRMT13 MYOM1 EIF1AY TUG1 THOC3 RHOC GSTT1 ACTN1 DSP RAB34 SPOP SMAP2 FAS CRABP2 ACTL6A DHRS13 CXCR6 CETN2 HUS1 ITM2B DYNLT1 ATIC LRR1 PPRC1 GSN HDAC7 FUT4 VPS37B SNRPD3 RYK PHLDA3 EIF5A STN1 EHD2 PHYH REEP5 GFI1 LTV1 ZMAT3 RBM5 ZDHHC15 TTC39C HNRNPF FHL2 GAR1 HSD17B11 DDC CPM ABHD12 CSK RAB11FIP1 DAP SESTD1 CD5L SLC18A2 NUDT6 ADH1A NOP58 CYP11A1 GSTA4 SSH2 ARMCX2 CCL3 EXT1 FAM114A1 HSP90AA1 SLCO4A1 RPL14 BSG RIPOR2 YPEL3 MED12L ERCC5 IL9 DERL1 TPD52L2 PAFAH1B1 LAMP2 SPINK2 PGP ABCB4 CD38 TOE1 DTYMK KLF2 NEBL ASCC2 ILK PDCL PRSS16 HINT3 RRM2 RAB33A ST6GAL1 PDPN QTRT2 BIRC2 IKZF4 IDH1 RAP1B EIF4EBP2 SLAMF1 SELP CHCHD7 PRMT6 PRPF40A CHFR PGD PSME4 DARS1 RNF38 NUBP2 GADD45A POGLUT3 SLC25A13 CDC37 DNAJB6 CD200 FEN1 IL13RA1 ETV3 SLAMF7 METTL8 HIVEP3 CTSA CUEDC2 AHCTF1 NCAPG NXPE3 TMED3 CACYBP BCAT1 CSRP1 ADD1 GNE TULP4 RAI14 DUSP6 PRF1 TMEM141 DNAJC1 GADD45G CTH SLC15A2 SP3 PRRC1 HMGN3 MYC BPTF KLF4 RRS1 DHODH TIPIN PLPP5 MED1 TMEM192 CD83 CDCA7 CAP1 H1-2 CYP1B1 ODC1 TAOK3 CELA1 AHR TSR1 PDCD1LG2 IL18RAP CCR5 EIF4G1 HSPD1 GOT1 KLHL25 POGLUT2 SLC29A3 SLC29A1 NID1 EEIG1 STX18 HMGN2 ABCD3 SLA BMS1 TLCD2 ST6GALNAC4 SMC1A IGFBP7 GPR18 RPAIN PTER WBP1 TPBG SAT1 HSH2D PPM1K LGALS7 TCOF1 TUBA4A TAL2 SLC35B2 RHOH RNF146 SFPQ SLC49A4 ZNRD2 NLK RAB14 RCN3 PTN GLIPR2 EGR2 PNO1 GLRX ACP5 SDHAF2 SRSF6 SEMA7A ALDH1L2 RNF167 IFI27L1 PURG SMAD4 OSBPL9 MDN1 TSPAN6 HDAC2 CREM NUCLEOLIN ITGB1 MTMR2 NAB2 FHIP2A PKIB SKIC8 MRPL37 MLX LARP1B PSMD8 IDI1 GZMB EXOSC9 DDIT3 PDE6D NLN TMEM183A IYD IARS1 TCERG1 CASP3 RNF19B FLYWCH2 NUP133 GSTT2 SH3BP5 GALNT3 CRISPLD2 IL17A AMZ2 HAGH UGP2 FRMD4B FASTKD2 APH1A IL4I1 MSC LARS1 NMB MVD RAE1 UHRF1 ZNHIT6 UBC PRMT5 ELF2 MPZL2 POLD4 GADD45B PPT1 CKLF CROT NAF1 SELENOM CD86 FBXW2 IL6 TXN2 CENPV RPA2 TARDBP CALM1 CLDND1 SORD RAB2A CDC25B ORMDL1 DNTT RRM1 ITSN2 NANS METTL6 YWHAG SPECC1 GMFB CCDC90B DDX3X CCDC86 RNF166 HAVCR1 TMEM38B IFRD2 GALE SPART PYCR1 GART HEATR1 SGPP1 TPM2 IL7R OGT AFP TXNIP SCARB1 HACD1 SRSF2 DLG2 CCL4 PSMB10 NCOR1 KLRD1 TRIM37 GALM TAF1B SNX14 GFOD1 ITPR1 BANK1 DYNC1H1 TOP1MT CD247 SLC1A2 GOLGA5 ABCG1 ESF1 NUF2 CCR7 CINP NUCB2 TDRKH LITAF COX7A1 IRF1 NFKB2 TBC1D19 HCFC1R1 INO80C TMEM131 SERINC1 RPL7L1 RGS2 SLAIN1 PERP MAPRE2 NSUN2 TPM3 IFT56 B4GALT5 TAX1BP3 MLF1 PLS1 PRPF39 RANBP2 GALC TIMP2 POLD2 NFIX TECPR1 BTG1 MRPL36 SURF4 MAGOHB GOLPH3 GSTO1 AQP3 PPM1J DUSP14 KEAP1 ACADM RRP1B PDIA3 MXD1 ORC1 LRRC8D MCM5 GPLD1 PSME3 TIPARP PIGC TNRC6B TRIB3 PRDX5 SYNCRIP ARMCX3 COX6B2 STARD3NL PLAAT3 MBD2 NCOA2 KIF3A EXOSC2 MRPL9 SEC22B ZC3H12D ALYREF BCL2L11 PDCD10 MYB HSD17B7 CHCHD10 NOC2L FAH SLC44A1 TNFSF8 PURB PDAP1 ACSL6 CCR6 ICOS NICN1 ISY1 SGIP1 GRAMD1B ZC3H7B PMAIP1 DHCR7 GATM ZCCHC18 CBR1 STX1A ELOVL1 SOX4 CHAC1 NINJ1 CSF2 MAP3K5 PDCD1 UFM1 COXFA4 LIF BABAM2 POLE2 BSPRY CAPSL RAB33B OGA MRTO4 PREP LMAN1 SYNPO GRAMD1A LRPPRC CAD GLA PIP4K2A PNKD NR1I4 PCNA SUSD3 MTMR6 NOP56 SLC1A4 HBEGF FAM111A RRP12 FAM178B IPO4 EPSTI1 FASLG ARHGDIG RSL1D1 IL17RA RIOK2 MKNK2 LTB4R SDC3 PFAS VRK3 GINS4 CCNG1 SHMT1 REPIN1 ACSL1 GNPDA2 SLC7A3 SELPLG PECR SIPA1L1 FUBP1 RORA CDS2 YIPF6 CDKN1A RIPOR3 POLR1E IL3 VDAC1 DIP2C MCM7 ACTB ARL4A SH3YL1 PARP12 NPC2 CYLD NAA15 GOT2 IL24 PTGIR UBR2 RUNX3 TGS1 BAG2 AJUBA SOCS2 DDX50 SLU7 LGALS3 FLNB HSP90B1 DNAJA2 SUDS3 GPR183 JUN IFT81 RGS16 VAV3 ZEB1 PCCA CD93 VEGFA DCN PSMD4 MCTP2 FIS1 PLAGL1 CHST11 ATAD3A GCNT2 PAPOLA BST2 EIF5A2 LRRK2 KDELR3 PROS1 MGAT2 SMARCA4 SLC3A2 NCOA7 SAXO6 DNAAF4 LYRM2 POLE3 POU2AF1 SLC25A12 ARL15 MMACHC DDT GPRC5A PTEN CENATAC AARS1 PRELID2 ITGB3 SESN3 RAD52 S1PR1 ADH4 NAT10 RAB18 JMJD6 ACSL4 ARF1 IL2 EBF1 MADD GFPT1 BTG2 RALBP1 CLPP EXOSC6 SLC16A1 PXN OSGIN2 FHIT USP3 FBXO2 CTNNB1 LAD1 PLXNC1 GAB2 CXCR4 LAMC2 DDX39A TUBE1 ASS1 HES6 KIF1C LSP1 EMB TXNL1 PSMD11 BZW1 CSNK1G1 USP9X CPD MAT2A SLC2A3 SOAT1 PTP4A2 TRAF5 SLC25A33 CTBP2 ANXA2 PTCD3 LANCL1 DRC8 OTUB1 MYH10 BCAP31 GDI2 IRGM ACBD3 PAFAH1B3 HCCS H2AZ2 SOCS1 STAT5A SPP1 PJA1 STIP1 TGIF1 OTULIN EEF2K CCN4 TGFBI TEC GRWD1 ELAVL1 EFR3A LANCL3 LPP SATB1 SOWAHC PRIM2 SEC24D SPHK1 UNC119B HMGCS1 GUSB OSTF1 DTWD1 DHRS1 BPNT1 RRAGA ANKRD46 MTAP TRAF1 IFT22 ATF4 F2RL1 RIOX2 LPGAT1 TFDP2 IL23A FOS AKR1B10 ASNS ERMN TECR SELL RAB39B SLC35A2 MSN ANP32E WLS STK17B MAP4K4 SLC6A12 AARD WDFY1 RUNX1 PDE3B REST POU6F1 PHB1 GJA1 HMGB1 SH3GLB1 MAP3K8 ABTB3 NKG7 GPR15 YIPF5 RFC1 EMC8 IL21 CCDC122 GKAP1 SYCE2 SOCS3 TSPAN3 RBPMS2 SLC12A2 EBNA1BP2 CCL22 INSL6 LPIN2 PIGM RDX TEX261 SNX2 FABP5 DNAJC12 AHSA1 CHD1 THRAP3 PRPF31 DNAAF10 NT5E MCEE SLCO3A1 M6PR PARP9 CALU CLDN12 RNF157 NUDCD1 ADAT2 PRNP USP36 NFE2L2 CHCHD4 RELL1 PCMT1 ANKRD49 DUS4L ABCA1 TOR1AIP2 ACSS2 ALDH1B1 FMC1 BSDC1 EIF3A SARAF IFITM1 MBOAT1 TSHZ1 EFEMP2 ENO3 TJP2 IL18R1 TENT5A TMEM33 AP3M1 ORC2 CCT3 EGR1 P3H2 RNF114 NHERF1 MTCH2 CCNDBP1 CMTR2 LYAR SUMO3 CASP6 NAA40 BNIP3 CTCF MEN1 TK1 TMTC2 MLLT3 KYAT3 GORASP2 ID3 ATP10D INHBA USP24 GAS2 TMOD1 ADSS2 TXNRD2 IL10RA CIBAR1 PITRM1 ADAM10 CIAO2A CLYBL FBXO8 NUPR1 SEC11C CAPZB NDFIP2 PGM2L1 ARHGAP21 WDR18 CIRBP GIMAP7 CALHM6 IL4 SLC19A1 HBP1 ILF2 KIF2A RTN4 CHD4 FHOD3 UQCRH TARS3 CHID1 CMTM7 RPP14 WNK1 ARHGEF10 SCIN OAS3 PUS7L CD48 LDLR JADE1 ANKRD33B CRIM1 FKBP4 COPZ2 RNPS1 SMC6 EIF4E3 GINS1 PDE4B FDFT1 FTH1 UPF1 TIMP1 PRKCA ARF6 SLC4A7 ORC6 CD9 CD28 PCK2 MUC1 ATP1B1 ENPP2 TMEM65 IL13 SAAL1 BIRC6 ANXA4 CHAC2 CD36 VIM GATB ERI2 HSD11B1 SEC23A NCBP2 ELOF1 ECHS1 SMS EIF3C AP1G2 PLK3 LYSMD2 BNIP3L TIPRL ARMCX4 CAVIN3 LTA NETO1 HCST JKAMP AHNAK ARL8B DGAT1 APEX1 PDIA5 GAD1 CARD6 ABTB1 CISD2 RASA3 GEM NOP14 SKAP2 NOP16 CYB5R1 PRDX3 GABARAPL2 STING1 DNMT3A GARIN3 GLDC CENPI MXI1 MTDH GFRA1 DNM1L FAM156A TM9SF2 PJA2 ARL5A RORC TTC1 MTHFD1 FAP RRBP1 ZKSCAN3 UBAC2 XAF1 TRIP13 TCP11L2 MIER3 MTM1 IER3 UBE2H SPIN4 N4BP2L1 FGF13 SERPINE1 IPCEF1 WDR1 DCTN4 PARD6G VCL SLC16A6 CD68 AXL GPR65 IGFBP4 STK16 EHD1 GNL3 RNH1 SAR1A ADSS1 MGST3 TNFSF9 SGK1 STC1 PRDX6 METTL16 GPATCH4 HSPA4L FLOT1 TNPO1 PDXK SOCS6
Column: NIHMS443495-supplement-3.xlsx-Differentially_expressed_genes-Unnamed_0
Caption: (Supplementary Fig. 2f). Genes from several other pathways are also enriched (over- or underexpressed) (**Supplementary Table 2**)

Genes (120): BAZ1B HNF4A MTA2 DEAF1 TP53 MBD2 CCNL2 MYC ZEB2 FUBP1 TCERG1 NONO RUVBL2 GTF2I MEIS1 SALL4 SRF ESRRB TARDBP EOMES RUNX1 LYL1 TOE1 HBP1 FOS MLX BCLAF1 GFI1B YY1 GATA2 CREBBP CBX1 CNOT2 MEF2A MYCN EGR2 COPS2 PJA2 MEF2C EZH2 E2F1 YBX3 GMEB1 WT1 CEBPA TBX21 CHD7 RB1CC1 TCEA1 AHR STAT4 E2F6 JMJD1C TCF12 NFKB1 EGR1 PIAS3 SMAD3 DR1 GABPA NFATC2 BCL11B IRF1 SAP18 ILF3 POU3F2 CHD1 FOXP3 SMARCA5 ETS1 PRMT7 NR3C1 MYB ELF2 SSRP1 SMARCA4 ARNT TCF3 ZBTB14 FOXO4 LEF1 TRIM28 RNPS1 NFIB NPM1 STAT6 ZFP64 PWP1 TFEB ZFX ETV4 PHB2 FOXO3 CTNNB1 TLE5 TAL1 NRF1 SATB1 SMAD4 PAX5 TRIM24 STAT1 SMAD2 CXXC1 KAT2A RBBP4 NSD1 CREB1 RNF11 RNF4 RELA ELK1 STAT5A LMO2 CBX5 KLF4 DNM2 DEK STAT3 REL
Column: NIHMS443495-supplement-2.xlsx-TF_analysis_-_Il23r-TF
Caption: cells and repression in Il23r−/− cells (relative to WT cells) (Methods; Fig. 1a and **Supplementary Table 1**)

Genes (38): CD24 SOCS3 IGFBP4 REL FRMD4B CD28 MAPK1 MAPK3 JUN ANXA2 AQP3 STAT6 SGK1 ETS1 GEM SMOX MAP3K8 CPD NLK CDKN1A CREBBP IER3 HDAC2 TIMP1 EP300 RORC CDC25B MAP3K5 TRIM28 FOS GLIPR2 CDKN2D MGLL RXRA PRNP CSNK2A1 IL17A NFKB1
Column: NIHMS443495-supplement-2.xlsx-Ranking_-_Il23r_network-Ranking_based_on_expression_profiles
Caption: cells and repression in Il23r−/− cells (relative to WT cells) (Methods; Fig. 1a and **Supplementary Table 1**)

Genes (36): ILF3 TFDP2 ETS1 MYC HMGB2 E2F7 CUX1 E2F1 STAT4 TRIM27 JUN CHAF1B CREB1 ATF6 NONO ETS2 RUVBL1 NFKB1 BRCA2 PA2G4 TFDP1 BRCA1 EZH2 TIMELESS TARDBP HNRNPD FOXP3 PWP1 PHF10 TCERG1 RNPS1 RB1 E2F4 EOMES GATA1 SSRP1
Column: NIHMS443495-supplement-2.xlsx-TF_analysis_-_Sgk1-TF
Caption: cells and repression in Il23r−/− cells (relative to WT cells) (Methods; Fig. 1a and **Supplementary Table 1**)

Genes (20): PA2G4 BRCA2 HSP90AA1 MAP3K3 CREB1 E2F1 E2F4 FOS MAPK1 MYC FBXW7 STAT4 IKBKB CDKN1B GSK3B PRKCA FOXO1 HTT NCOA1 NEDD4L
Column: NIHMS443495-supplement-2.xlsx-Ranking_-_Sgk1_network-Ranking_based_on_network_centrality
Caption: cells and repression in Il23r−/− cells (relative to WT cells) (Methods; Fig. 1a and **Supplementary Table 1**)

Paper: PMC3637879
